Paper: PMC8862726
Source: Rummagene, which extracts columns of genes from supplementary tables. Genes are given as human symbols even where the study used another organism, and not in the table's order.

Column: fmolb-08-785767.nxml--Gene_markers
Caption: cells, M1 macrophage biomarkers, M2 macrophage biomarkers, neutrophil and dendritic cell–related markers in LUAD (**Table 2**)  The correlation between NCAPG and gene markers of immune cells examined by TIMER databasePurityCD19CD79ACD3DCD3ECD2CD8ACD8BCD86CSF1RCCL2CD68IL10IRF5CD163VSIG4MS4A4ACEACAM8ITGAMCCR7KIR2DL1KIR2DL3KIR2DL4KIR3DL1KIR3DL2KIR2DS4HLA-DPB1HLA-DQB1HLA-DRAHLA-DPA1CD1CNRP1ITGAXTBX21STAT4STAT1TNFIFNGHAVCR2CXCR3BHLHE40CD4STAT6STAT5AFOXP3CCR8TGFB1TNFRSF9FGFBP2FCGR3ASELLGZMKCD69CXCR6MYADMIL7RLAG3CXCL13LAYN
Genes (58): CD79A, KIR3DL1, CD4, CCL2, VSIG4, GZMK, BHLHE40, FGFBP2, HLA-DQB1, TGFB1, ITGAX, CXCR3, IL7R, CCR7, CD2, MS4A4A, IFNG, FOXP3, CD8A, STAT1, CD86, CD19, CD3E, STAT6, HLA-DPA1, CSF1R, KIR2DL4, CD68, HLA-DRA, SELL, ITGAM, CEACAM8, MYADM, CD3D, LAYN, LAG3, KIR3DL2, FCGR3A, HAVCR2, STAT4, IL10, CD69, KIR2DL1, CD8B, IRF5, CCR8, CD163, CXCR6, NRP1, TNFRSF9, STAT5A, TNF, KIR2DS4, CD1C, KIR2DL3, CXCL13, TBX21, HLA-DPB1
